Paper: PMC11815327
Gene lists read by software from the paper's tables and supplementary files (Rummagene). Names were converted to human gene symbols, whatever the organism studied; row order is not kept.

Column: ALZ-21-e14501-s002.xlsx-Table_S2-Unnamed_3
Genes (578): AACS, ABCA3, ABCB9, ABCG1, ABLIM2, ABR, ACP7, ACRBP, ACTN4, ACVR1B, ADAMTS13, ADAMTS17, ADCK5, ADCY9, ADD2, ADGRD1, ADORA1, ADPRHL1, ADRA1D, AGBL2, AGO1, AHDC1, AKT2, ALDH3B2, ALPK2, AMER3, AMOTL1, ANKRD11, ANKRD16, ANKRD24, ANKRD31, ANKRD44, AP2A2, AP2M1, AP3D1, AP3M2, APEH, ARF1, ARHGAP15, ARHGAP26, ARHGAP33, ARID1A, ARMC3, ARSI, ARV1, ASAP1, ASIC4, ATG16L1, ATP10A, ATP2B2, AXIN1, B3GAT1, BAIAP2, BANP, BCAR3, BCL11A, BICDL1, BMAL1, BNIP5, BRD2, BRSK2, BSN, C10orf71, C10orf90, C11orf87, C1orf162, CABP1, CACNA1B, CACNA1G, CACNA1I, CACNA2D4, CADM3, CADPS, CALN1, CAMKK1, CASKIN1, CBFA2T3, CCAR1, CCN5, CCNY, CD247, CD300A, CD3E, CDC37, CDH13, CDH26, CDK10, CDKN2A, CELF2, CEP192, CERS5, CERS6, CFAP92, CHCHD6, CHD5, CHERP, CHLSN, CIT, CLPB, CLSTN1, CLTC, CMIP, CNIH1, CNTN2, CNTN5, COL18A1, COL23A1, CPEB1, CPLX1, CPNE6, CPNE7, CPSF1, CPXM2, CSNK1D, CTNNA2, CTNNBIP1, CTSB, CTSD, CUL9, CXXC5, CYFIP1, CYGB, DDR1, DENND2B, DENND4B, DENND6B, DFFB, DGKI, DGKZ, DIP2B, DIP2C, DLG2, DLG5, DLGAP1, DMKN, DMRTA2, DMTN, DMXL2, DNAAF9, DNAJC13, DNAJC16, DNAJC7, DNAL4, DNASE1L2, DNM1, DNMT1, DPF1, DPYSL4, DSCAML1, DUSP2, DUSP7, DYNC1H1, DYNC1LI2, DYTN, E2F7, ECE2, EDC3, EEF1A2, EEF2, EFEMP2, ELAPOR1, ELP1, EMX1, ENGASE, ENO2, ENOSF1, ENPP4, EPHA10, EPHB3, EPHB6, EPOP, EPS8L2, ERAP2, ERVV-1, FAM131B, FAM168A, FAM234A, FAM241A, FAM241B, FAM53B, FASN, FAXC, FAXDC2, FBN3, FBXO39, FBXW5, FER, FGF12, FGF3, FHIP1A, FHL2, FKBP1B, FLAD1, FLCN, FMN2, FOSL2, FOXK2, FRS3, FSTL4, FURIN, GABRD, GAK, GALNT14, GALNT2, GALNT9, GAS7, GATAD2A, GATD3, GEMIN5, GFRA2, GLT1D1, GNB1, GNPTG, GOLGA3, GPC6, GPD1, GPM6A, GPN2, GPR179, GPR68, GPS2, GRAMD4, GRAP2, GRID1, GSPT1, GYG1, HDAC4, HDIP1, HECW1, HIP1, HIVEP3, HLCS, HOMER2, HOMER3, HPS4, HPS6, HRAS, HRH2, HSPBP1, HTR2A, IFIT3, IFT52, IGSF21, IGSF9B, IL17REL, INF2, IQSEC3, ISLR, ITGB8, ITPK1, JAKMIP1, JAKMIP3, JMJD1C, JPH2, JPH3, KALRN, KANSL1, KATNB1, KCNA6, KCNAB2, KCNH3, KCNJ9, KCNK1, KCNMA1, KCNN1, KCNT1, KCTD1, KIAA1549, KIF5C, KIRREL3, KLF7, KLHL29, KLHL42, KRTAP3-2, KSR1, LARGE1, LATS1, LCK, LDB1, LDB2, LDLRAD4, LEMD2, LETM1, LFNG, LHPP, LINGO1, LMF1, LMTK2, LONP1, LOXHD1, LPAR1, LPCAT1, LRP8, LRRC28, LTO1, LY6D, LYST, MAD1L1, MAL2, MAP1S, MAP3K13, MAPK11, MAPK13, MAPK8IP3, MARF1, MAST3, MBD3, MCF2L, MED26, MEDAG, MEGF11, MEGF8, MEIS3, MICAL2, MINDY1, MLST8, MNMIP1, MOK, MOSMO, MPI, MRAP2, MROH5, MRPS18B, MRTFB, MSANTD3, MTUS1, MYBBP1A, MYLK2, MYO15A, MYO7A, MYO9A, MYOM2, MYT1L, NADK, NAGPA, NAV2, NCOR2, NCR3LG1, NDFIP2, NDRG4, NDUFAF8, NDUFS3, NFATC1, NFE2L1, NFKB2, NIN, NMT2, NOC2L, NOD2, NOLC1, NOS1AP, NPHP4, NPSR1, NPTX1, NPW, NR4A1, NRXN2, NUMBL, NUP93, OGFR, OLFM1, OLFML2B, OPALIN, OR9Q1, PACSIN1, PALM, PAPSS1, PARN, PASK, PCDH1, PCGF3, PCIF1, PCMTD1, PCNT, PCP4L1, PDE2A, PDE4A, PDE8A, PEAR1, PEPD, PEX10, PEX5, PFKP, PHC1, PHC2, PHC3, PHIP, PHYHIP, PI4KA, PICK1, PIDD1, PIEZO1, PIGQ, PIK3CA, PIK3R4, PITRM1, PKNOX2, PLCB2, PLEC, PLEKHA6, PLEKHG4B, PLPP7, PLXNA1, PLXNA2, PNLIPRP3, PNPLA7, PODXL2, POLRMT, POU2F1, PPM1L, PPP2R1B, PPP2R2C, PPP6R3, PRKAR1B, PRKCH, PRKCZ, PRR35, PRUNE2, PSCA, PSMC3, PSME3IP1, PTDSS2, PTPRB, PTPRN2, PUSL1, PXDN, QKI, RAB11FIP3, RAB11FIP5, RAB27A, RAB37, RAB40C, RANBP3, RAP1GAP2, RAPGEFL1, RASL11A, RBFOX3, RELT, RER1, RFTN1, RILPL1, RIMS3, RNF112, RNF130, RNF168, RNF216, RNF220, RNF39, RO60, RPAP1, RPL6, RPP25, RPS6KA5, RPS6KL1, RPTOR, RRAS2, RTP4, RUNDC3A, RUNX1, RXRB, SAMD12, SARDH, SARM1, SBK1, SCN10A, SEC16A, SEMA7A, SETBP1, SFI1, SGSM2, SH3RF3, SHISA6, SHISAL1, SLC13A2, SLC17A7, SLC1A2, SLC1A6, SLC20A2, SLC38A12, SLC52A3, SLC68A1, SLC6A17, SLC8A3, SLC9A3, SLC9D1, SLIT1, SLIT3, SMPD3, SMTN, SMURF1, SNAP47, SNX32, SNX8, SOD1, SPECC1, SPINT2, SPRY4, SSBP3, SSBP4, SSH1, SSTR3, ST8SIA3, STAC2, STARD5, STAT3, STK32C, STMN4, STX2, STX7, STXBP6, SUGP1, SUN1, SV2B, SYNDIG1, SYNE1, SYNGAP1, SYNPO, SYT7, SZRD1, TACC2, TECPR1, TECR, TERT, TEX29, TEX9, TFPI, TGIF1, THADA, THRA, TLN2, TLR6, TMC1, TMEM132A, TMEM151A, TMEM181, TMEM198, TMEM232, TMEM240, TMEM44, TMEM63C, TMEM89, TNRC18, TOLLIP, TOP1MT, TRIO, TRMU, TSC2, TSHZ1, TSPAN1, TTC12, TWF2, TXNIP, UBL7, UQCC2, UQCR11, USP36, UVSSA, VASH1, VIPR1, VPS8, VWA5A, WDFY2, WNT8B, YIF1A, YJEFN3, ZBTB42, ZBTB48, ZBTB7A, ZC3HAV1, ZCCHC14, ZDHHC7, ZFYVE21, ZFYVE28, ZMYND19, ZNF574, ZNF623, ZNF692, ZNHIT3

Column: ALZ-21-e14501-s002.xlsx-Table_S2-Unnamed_4
Genes (815): AACS, AASDHPPT, ABCA3, ABCG1, ABLIM2, ABTB1, ACKR1, ACSL6, ACTL7A, ACVR1B, ACY3, ADAMTS13, ADAMTS17, ADCK5, ADCY9, ADD2, ADGRD1, ADGRL2, ADORA1, ADPRHL1, ADRA1D, ADTRP, AGBL1, AGBL2, AGFG2, AGO1, AGPAT5, AHDC1, AKT2, ALDH3B2, ALG10, ALPK2, AMER3, AMOTL1, ANKRD30A, ANKRD33, AP2M1, AP3M2, APBA2, APEH, AQP12B, AQP9, ARC, ARHGAP26, ARHGAP33, ARHGAP39, ARHGAP5, ARID1A, ARMC3, ARSI, ARV1, ASAP1, ASIC4, ASPHD2, ATG101, ATP10A, ATP5MC3, AZIN1, B3GAT1, BAIAP2, BANP, BASP1, BCL11A, BDKRB2, BHLHA15, BMAL1, BRD2, BRD7, BRSK2, BTBD16, C10orf90, C11orf87, C19orf33, C1orf162, C1orf174, C1orf35, CABP1, CACNA1B, CACNA1G, CACNA1I, CACNG6, CALM1, CALN1, CAMK2N2, CAMKK1, CAPN12, CAPN13, CAPN15, CASKIN1, CCAR1, CCDC137, CCN5, CCNY, CD247, CD27, CD300A, CD34, CD3E, CD81, CDC37, CDCP2, CDH26, CDK10, CDKN2A, CELF2, CEP192, CERS5, CERS6, CFAP46, CFL1, CHD5, CHERP, CHGA, CHMP6, CHPF, CHRM3, CHRNA4, CIMIP5, CIZ1, CLEC11A, CLK3, CMIP, CNIH1, CNOT8, CNTN5, COL18A1, COMMD8, CORO7, CPEB1, CPLX1, CPNE6, CPNE7, CPSF1, CPXM2, CRYBA4, CST5, CTNNA2, CTNNBIP1, CTSB, CTSD, CTU2, CUL9, CXCL14, CXXC5, CYFIP1, CYGB, CYP2W1, CYTH1, DCBLD2, DCT, DDR1, DDX20, DEK, DENND2B, DENND6B, DFFB, DGKI, DGKZ, DHFR2, DHRS12, DIP2A, DIP2B, DIP2C, DLG2, DLG5, DLGAP2, DLX6, DMRTA2, DMTN, DMXL2, DNAH9, DNAJB6, DNAJC13, DNAJC16, DNAL4, DNASE1L2, DNMT1, DPF1, DPH7, DPP4, DPY19L1, DPYSL4, DRGX, DSCAML1, DUS1L, DUSP2, DUSP23, DUSP7, DUSP8, DYNC1H1, DYNC1LI2, DYNLT1, DYTN, E2F7, EDN2, EEF1A2, EEF2, EFCC1, EFEMP2, EFR3A, EHHADH, ELAC2, EMX1, ENGASE, ENO2, ENOSF1, ENPP4, EPHA10, EPHB3, EPHB6, EPOP, EPS8L2, ERAP2, ERVV-1, ETV1, ETV7, EVPL, EXT1, EXTL3, F7, FAAP20, FABP6, FAM131B, FAM241A, FAM241B, FAM53B, FAXC, FAXDC2, FBH1, FBN3, FBRSL1, FBXO39, FBXO42, FBXW5, FCHO1, FCN1, FER, FEZF2, FGF12, FGF3, FGF4, FHL2, FIMP1, FKBP1B, FLAD1, FLCN, FMN2, FN3KRP, FNBP1L, FOSL2, FOXK2, FOXP4, FRMD4B, FRS3, FSCN1, FSTL4, FURIN, GABRD, GAK, GALK2, GALNT2, GALNT9, GATAD2B, GATB, GATD3, GCH1, GCNT4, GET4, GFRA2, GLT1D1, GNAO1, GNPTG, GOLGA3, GOLT1A, GPD1, GPM6A, GPN2, GPR146, GPR179, GPR68, GPS2, GRAMD4, GRAP2, GRID1, GRIK2, GRIN2C, GRM2, GRM4, GSPT1, GYG1, HDAC1, HDAC4, HDIP1, HECW1, HIF1A, HIP1, HOMER2, HOMER3, HOXA11, HPS6, HRAS, HRH2, HSBP1, HSF2, HSPA4, HSPBP1, HTR2A, ID2, IFIT3, IFITM5, IFT52, IGSF9B, IL12RB1, IL17REL, IL2RA, INF2, INPP5E, INSIG2, IRAK1BP1, IRF2BP2, IRX4, ISLR, ITGB8, IZUMO4, JAKMIP1, JAKMIP3, JAM3, JMJD1C, JMJD4, JPH2, JPH4, KANSL1, KATNB1, KBTBD4, KCNA6, KCNAB2, KCNC4, KCNG2, KCNH3, KCNJ9, KCNK1, KCNMA1, KCNN1, KCNS1, KCNT1, KCTD1, KCTD12, KIAA1549, KIRREL3, KLF6, KLF7, KLHDC4, KLHDC7A, KLHL29, KLHL42, KNCN, KNDC1, KRTAP3-2, KRTDAP, KSR1, LARGE1, LATS1, LDB1, LDB2, LDLRAD4, LEMD2, LETM1, LFNG, LHPP, LINGO1, LMF1, LMTK1, LOXHD1, LPAR1, LPAR5, LPCAT1, LPIN1, LRP8, LRPAP1, LRRC28, LRRTM3, LRTM2, LSG1, LTO1, LY6D, LY6L, LY86, LYPD6B, LYST, M6PR, MAD1L1, MAL2, MAN2B2, MAP1LC3B, MAP1S, MAPK10, MAPK12, MAPK13, MAPK8IP3, MAPKAPK2, MARF1, MATK, MAU2, MCCD1, MCF2L, MEA1, MEDAG, MEF2A, MEF2D, MEGF11, MEGF8, MEIS3, MET, MEX3C, MEX3D, MGAT5, MGME1, MGMT, MICAL2, MINDY1, MKLN1, MKX, MLST8, MMD, MMEL1, MNMIP1, MNT, MOB2, MOCS1, MOK, MPI, MPPED1, MRAP2, MRFAP1, MRPS18B, MRTFB, MSANTD3, MSRB2, MST1, MSX2, MTERF4, MTNR1B, MTUS1, MUC6, MXD4, MYBBP1A, MYC, MYLK2, MYO15A, MYO7A, MYOM2, MYOZ3, MYSM1, MYT1L, NAA25, NADK, NAGPA, NALF1, NAV2, NCR3LG1, NDFIP2, NDUFA10, NDUFA13, NDUFAF8, NDUFB7, NEK3, NEUROG2, NFATC1, NFATC2, NFATC2IP, NFE2L1, NFKB2, NHERF1, NIN, NKIRAS2, NKPD1, NME3, NOC2L, NOD2, NOLC1, NOP56, NOX3, NPHP4, NPTX1, NPW, NR1I3, NR4A1, NSG2, NTHL1, NUMBL, NUP93, OGFOD2, OGFR, OLFM1, OLFML2B, OPALIN, OR10D3, OR10J1, OR1D5, OR5AR1, OR6Q1, OXT, PABPN1L, PACSIN1, PAK4, PALM, PANK3, PAPSS1, PARN, PARP10, PCDH1, PCGF3, PCIF1, PCMTD1, PCSK6, PDCL3, PDE2A, PDE4A, PDE8A, PDGFA, PDGFB, PDIA2, PDZRN3, PEAR1, PELI1, PEPD, PEX10, PEX5, PFKP, PGAP1, PHC2, PHC3, PHIP, PHLDA1, PHOX2A, PHYKPL, PIDD1, PIGQ, PIK3CA, PIK3CD, PIK3R2, PIK3R4, PITRM1, PKHD1, PKNOX2, PLCB2, PLCL1, PLEC, PLEKHG4B, PLPP7, PLXNA1, PNLIPRP3, PNPLA7, POLR1H, POLR3D, POLRMT, POMT1, POU2F1, POU2F2, POU3F1, PPM1L, PPP2R1B, PPP2R2C, PPP2R2D, PPP6R3, PRB2, PRDM11, PRKAB1, PRKCZ, PRMT8, PRPF40B, PRUNE2, PRXL2B, PSCA, PSMC3, PSME3IP1, PTDSS2, PTER, PTP4A3, PTPA, PTPN4, PTPRB, PTPRN2, PTRH2, PUSL1, PXDN, QKI, QTMAN, RAB27A, RAB35, RAB40C, RANBP3, RAP1GAP2, RAPGEF1, RAPGEFL1, RASGRP1, RASL11A, RBFOX3, RCBTB2, RCVRN, RELT, RFLNA, RFTN1, RHOJ, RHOT1, RIMS1, RIMS3, RNF112, RNF130, RNF148, RNF168, RNF39, RNH1, RO60, RPAP1, RPL19, RPL22, RPL36, RPL37A, RPL6, RPP25, RPP38, RPS17, RPS6KA5, RPS6KL1, RPUSD3, RRAS2, RRP15, RSPH14, RTP1, RTP4, RUNDC3A, RUNX1, RXRB, SAG, SARDH, SARM1, SAXO4, SBK1, SCN3B, SCN5A, SDCCAG8, SEC13, SEC61G, SELENOM, SELPLG, SEMA7A, SENP8, SERPIND1, SESTD1, SETBP1, SETD6, SFI1, SFSWAP, SFXN5, SGCG, SH3RF3, SHCBP1, SHISAL1, SI, SIM2, SIPA1L2, SIRT6, SLAMF1, SLC13A2, SLC16A3, SLC16A8, SLC17A7, SLC1A2, SLC1A6, SLC22A12, SLC2A7, SLC35E1, SLC35G5, SLC36A1, SLC4A11, SLC52A3, SLC68A1, SLC6A12, SLC75A1, SLC8A3, SLC9A3, SLC9D1, SLIT1, SMIM17, SMIM19, SMPD3, SMURF1, SNRNP35, SNX8, SOD1, SORCS2, SOX8, SPATA46, SPECC1, SPINT2, SPON2, SPRY4, SRC, SSBP3, SSBP4, SSH1, SSR1, SSTR3, ST3GAL4, ST8SIA3, STARD10, STARD5, STAT3, STK32C, STMN4, STX2, STX7, STXBP6, SULF2, SV2B, SYNDIG1, SYNE1, SYNGAP1, SYNPO, SYT7, TAC4, TAFA5, TAS2R16, TBC1D5, TBX20, TCTA, TDRP, TECPR1, TERT, TET3, TEX29, TEX35, TEX9, TFPI, TGIF1, THADA, THBS2, THRA, TIMM22, TLE4, TLN2, TLNRD1, TLR6, TLR9, TMC1, TMCO5A, TMEM106B, TMEM132A, TMEM151A, TMEM232, TMEM240, TMEM53, TMEM63C, TMEM81, TMEM89, TMEM92, TNFAIP3, TNRC18, TNS3, TOLLIP, TOP1MT, TOX, TOX3, TPRA1, TPT1, TRIM26, TRIM29, TRIO, TRMU, TSHZ1, TSPAN1, TTC12, TUBB2B, TUBD1, TUFM, TWIST2, TXNIP, UBL7, UMPS, UQCC2, UQCR11, USP44, USP6NL, UVSSA, VASH1, VASN, VIPR1, VIPR2, VPS13C, VPS8, VRK1, VWA3A, VWC2, WNT7B, WNT8B, YIF1A, YJEFN3, YWHAQ, ZBTB42, ZBTB48, ZC3H12A, ZC3HAV1L, ZDHHC7, ZFYVE21, ZNF213, ZNF32, ZNF511, ZNF574, ZNF608, ZNF623, ZNF692, ZNF778, ZNHIT3, ZNRF2
